Source: Rummagene, which extracts columns of genes from supplementary tables. Genes are given as human symbols even where the study used another organism, and not in the table's order.

Genes (9): PAX1 PAX2 PAX3 PAX4 PAX5 PAX6 PAX7 PAX8 PAX9
Column: fgene-03-00006.nxml--Gene
Caption: (reviewed in Robson et al., 2006). The family comprises nine transcription factors in humans (PAX**1**)  Continuing and recurring expression of PAX genes in adult tissuesPAX1PAX2PAX3PAX4PAX5PAX6PAX7PAX8PAX9

Paper: PMC3269002
